Paper: PMC12013038
Source: Rummagene, which extracts columns of genes from supplementary tables. Genes are given as human symbols even where the study used another organism, and not in the table's order.

Column: 12951_2025_Article_3277.nxml-Table_2-Target
Genes (8): CD274, ANPEP, EGFR, LRP1, PROM1, KDR, CD47, FOLH1

Column: 12951_2025_Article_3277.nxml-Table_4-Target
Genes (6): FOLH1, ANPEP, SORT1, GNRH1, NECTIN4, LRP1
